Paper: PMC9568303
Gene lists read by software from the paper's tables and supplementary files (Rummagene). Names were converted to human gene symbols, whatever the organism studied; row order is not kept.

Column: ECAM2022-2377692.nxml--Target
Caption: According to the analysis results, SX10 (5-Cis-Cyclopentadecen-1-One), SX2**6**  Parameters of main targetsPIK3R1PIK3CASRCINSIL10TGFB1TNFFGFR2PF4SIRT1TNFSF11IL4CSF2IL1BSTAT5A
Genes (15): SIRT1 SRC CSF2 TGFB1 STAT5A IL1B IL10 IL4 PF4 PIK3CA INS FGFR2 TNFSF11 PIK3R1 TNF
